Paper: PMC12087105
Gene lists read by software from the paper's tables and supplementary files (Rummagene). Names were converted to human gene symbols, whatever the organism studied; row order is not kept.

Column: 13048_2025_1676_MOESM1_ESM.pdf-102-Gene
Genes (13): ELAPOR1, RAB42, FBXO8, VWA2, NAPSA, CPNE8, BATF3, PLEKHS1, PRIMA1, PTHLH, POU2AF3, PGBD5, CPA4

Column: 13048_2025_1676_MOESM1_ESM.pdf-108-Gene
Genes (32): SLC7A2, WARS1, GALNT11, STC1, CR1L, POU2AF3, BATF3, CYTIP, RNASET2, IL6, GABARAPL1, PTH1R, CTH, SYNE2, RIMKLB, NFIA, TRABD2B, ELAPOR1, PGBD5, NUP50, VCAN, WDR91, CLIC5, CSGALNACT1, RDH10, LAMC1, CEP44, GPX3, PTHLH, ARID3A, IGFBP3, NABP1

Column: 13048_2025_1676_MOESM1_ESM.pdf-109-KIFC3
Genes (5): SLC5A1, SLC35F5, SLC8A1, PLEKHS1, KNG1

Column: 13048_2025_1676_MOESM1_ESM.pdf-110-Gene
Genes (14): UGT1A5, RASSF6, UGT1A1, UGT1A3, CTCFL, UGT1A6, TGM1, AKR1B10, UGT1A10, UGT1A4, MUC13, UGT1A8, UGT1A7, UGT1A9

Column: 13048_2025_1676_MOESM1_ESM.pdf-111-Gene
Genes (32): BCL2L14, MAL, VILL, ALDOB, KRT20, GALNT5, LYZ, A1CF, GPX2, LRRC66, CES2, CLDN18, ADH1C, CTSE, TM4SF4, CYP3A5, RAPGEFL1, FMO5, VIL1, GLDC, CDHR5, BTNL8, AHCYL2, ATP10B, CYP3A4, MUC3A, NR1I2, AKR7A3, ANXA13, AGMAT, ANXA10, CDHR2

Column: 13048_2025_1676_MOESM1_ESM.pdf-112-NHERF4
Genes (16): OTC, CLDN23, SULT1B1, PRIMA1, MOGAT2, MMP1, VSIG1, ANKRD33B, TUBAL3, SLC26A3, SLC39A5, NAT2, CYSTM1, ADTRP, LIPH, TNNT1
